Paper: PMC11157820
Source: Rummagene, which extracts columns of genes from supplementary tables. Genes are given as human symbols even where the study used another organism, and not in the table's order.

Column: 13293_2024_622_MOESM6_ESM.xlsx-Amygdala-TF
Genes (10): ZFX, AKAP8L, ZNF76, ZNF680, BHLHE22, DR1, ZFY, ZNF770, ZBED1, THAP3

Column: 13293_2024_622_MOESM6_ESM.xlsx-Caudate-TF
Genes (137): TCF7L2, ZNF75D, ZSCAN9, KLF11, STAT3, NR2F1, ZFP1, ZNF470, CREB1, DLX5, EEA1, ZNF341, SATB2, ZBTB17, ZNF471, ZFP30, ZNF250, SATB1, HIF1A, DLX6, PIN1, ATF1, MYBL1, ZFPM2, ZBTB1, NFIB, ADNP, ZNF680, SMAD5, DEAF1, TIGD3, PRRX1, HIC2, ZNF736, ZNF43, ZNF584, ZNF160, ZBTB38, CEBPZ, ZNF410, MTF1, INSM1, ZNF747, THAP2, THYN1, SP110, SOX1, TFAP4, DPF1, EGR2, ZNF28, POU6F1, ZNF844, ATOH8, KLF3, KLF10, SOX5, VSX1, CDC5L, ERF, KLF16, TBX3, KLF6, TFAP2E, ERG, RORB, HIC1, JRKL, SNAPC2, GLIS3, BATF3, ELK4, FLI1, ETS2, ZNF335, GATA2, BCL11A, DRAP1, DBP, ZEB1, SP3, KLF12, ETS1, ZNF354C, ZNF260, ZNF70, ONECUT2, FOXC1, ZNF667, ZHX1, CEBPA, RREB1, ZBED1, TP53, JUNB, NR3C1, ZKSCAN5, MSANTD1, EGR4, ZFX, GPBP1L1, MYPOP, ARNT, SNAPC4, ZNF414, FOXF2, FOXF1, KLF7, ARID2, E4F1, ZNF660, ZNF780A, ZBTB49, MYT1L, BCL6B, ZNF468, TCF4, ZFY, ZNF614, FOXN3, ZNF681, MECOM, SNAPC5, L3MBTL3, RXRA, SGSM2, ZBTB34, CEBPG, ZNF558, SOX4, FBXL19, PLSCR1, THAP4, DBX2, ZGPAT, LEF1, CAMTA2

Column: 13293_2024_622_MOESM6_ESM.xlsx-Cerebellum-TF
Genes (176): ZNF394, TFAP2B, ZNF426, ZNF682, PRDM10, CREB3L4, ZNF595, EBF4, POU3F3, ZBED1, ZFP92, ZNF660, RFX5, ZBTB17, ZNF766, CXXC4, HIF3A, ZNF711, KLF2, ZFP3, ZNF140, ZNF576, SNAPC2, JRKL, KLF10, ZNF653, ZNF284, TP73, ZNF598, ZBTB10, TET2, EPAS1, PRRX1, TOPORS, ZEB1, ZNF350, ZBTB6, ZNF548, CEBPD, MEF2C, NRF1, ZNF547, VAX2, TP53, ZNF44, ATF1, LIN54, SREBF2, BHLHE22, BCL6B, ELF1, EOMES, FOXQ1, ZNF449, ZGPAT, PLAGL2, ESRRG, ZBTB2, ZNF512B, ZNF714, DNMT1, FOXJ2, ZFP30, ZNF121, REST, FOXF2, ZNF506, RORC, ZNF530, PLSCR1, ZNF43, CIC, ZNF761, SMAD9, TIGD1, BBX, ZSCAN26, PLAGL1, ZBTB8B, ZNF564, NFE2L3, ZNF48, ZBTB20, TLX3, ZNF285, KLF15, ZNF721, ZNF383, ZNF626, ZNF112, YBX3, ZNF883, THAP3, ZNF571, PRDM8, ZFP90, TBX2, ZNF844, AHDC1, SOX9, ZNF233, FOXC1, ZNF404, SMAD5, ZNF136, ZBTB34, ZNF484, TIGD3, ZNF420, ZNF268, NHLH2, TRERF1, ZNF22, ZNF229, ZNF557, SKOR1, EGR4, ZNF516, GLIS3, ZNF230, L3MBTL1, GPBP1L1, TSHZ3, PLAG1, ZNF227, ZBTB25, ZNF791, ARID5B, ZNF260, THAP9, FOXO1, ZNF821, RXRB, ZNF337, DBP, ZNF430, PRR12, ZNF225, ZNF789, HMBOX1, NR4A2, ZFY, RFX4, TRPS1, ATOH8, ZFP82, ERG, ZNF24, ATMIN, ZNF84, THAP1, ETS1, FOXK2, FLI1, IRF8, MECOM, ZNF141, ZNF333, L3MBTL3, RXRA, SP4, TFDP2, NPAS3, HEY2, ZFP37, ZNF502, PPARA, TBX3, ZNF92, ZNF680, ZNF107, SMAD3, POU3F2, ZFX, ZNF266, LHX5

Column: 13293_2024_622_MOESM6_ESM.xlsx-Cortex-TF
Genes (217): THAP3, ZNF653, ZNF687, SOX4, ZNF329, ZBTB6, ZNF696, SREBF2, ZNF496, PLSCR1, NEUROD6, ZNF554, CREBL2, THAP1, SMAD4, ZIC5, ZNF335, ZNF44, ZNF577, MYBL1, ARID2, SNAPC4, NFE2L2, IKZF5, RBAK, NFX1, ZBTB34, AEBP2, REST, HMGN3, SP1, ZBTB10, RXRB, ZNF678, GPBP1L1, BACH1, TGIF1, MTF1, ZNF672, CGGBP1, AKAP8, ZNF660, CAMTA2, ZNF599, ZHX1, VAX2, ZNF275, GLYR1, ZNF761, TCF7, E2F1, HOMEZ, ZNF92, FBXL19, SP4, ZNF680, ZNF548, ZFP1, CREM, ZNF571, ZNF629, ZFX, ZNF512B, DBP, POU6F1, ZNF615, ZFP64, EEA1, TCF12, JRKL, ZNF217, PPARA, PRRX1, ZNF502, ZFP41, DPF1, ZNF219, KLF11, MECOM, ZNF821, ZNF260, ZNF595, SP110, ZBED1, ZNF865, MYPOP, PKNOX2, ELK3, ZNF22, ZNF254, ZNF654, FOXF1, USF1, ZBTB33, LEF1, SP100, ZNF652, ZNF598, ATOH8, SMAD9, ZNF160, ZNF229, ZNF24, MEF2D, ZNF558, ATMIN, ZNF530, ZNF347, ZNF48, SP3, E4F1, ZNF28, RREB1, PIN1, ZNF517, SRCAP, ZNF584, MAFF, ZBTB21, ZNF568, ZBTB45, KMT2B, BCL6B, RFX4, HIF1A, STAT3, SOX5, FOXO1, ZNF844, ZNF12, SMYD3, ZFHX3, ZNF649, ZNF570, ATF1, ZNF414, SAFB, FOXN3, PRDM2, KLF6, ZFP37, ZNF142, ZNF316, TOPORS, ZNF561, NFKB2, L3MBTL1, ZNF107, ZFY, ZNF274, HMBOX1, ZNF324, NFIA, HIVEP2, MXI1, TP53, ZEB1, ZNF621, ZNF777, THAP2, TRPS1, MSANTD4, ZNF500, YBX1, ZNF513, ZNF766, ELF1, ZNF566, YBX3, ZNF507, ZNF644, BAZ2B, ZNF181, GLIS3, ZNF468, MAZ, ZNF497, KAT7, STAT4, ERG, ZBTB22, GABPA, CENPS, TBX3, KLF15, KLF3, ZNF462, AHDC1, ZNF266, SCRT1, BBX, PRR12, KDM2B, PBX3, ZNF883, ZNF425, ZNF544, VEZF1, SMAD5, ZGPAT, FOXK2, ZBTB1, MNT, IRF7, SKIL, TIGD3, ZNF354C, ZNF350, ZNF786, ZNF569, LHX6, HIVEP1, ZNF428, FLI1, BCL6, ZNF614, CEBPD

Column: 13293_2024_622_MOESM6_ESM.xlsx-Hypothalamus-TF
Genes (8): ZBED1, ZFX, ATMIN, ZFY, NHLH2, PGR, ATOH8, MAFB

Column: 13293_2024_622_MOESM6_ESM.xlsx-Nucleus_accumbens-TF
Genes (33): STAT3, ZNF787, PIN1, ZNF771, KLF16, ZNF414, ADNP, ZNF518B, KLF10, ZNF709, MYPOP, ZNF280B, ZFY, ZFX, L3MBTL3, HES4, CDC5L, ZBED1, DRAP1, BATF3, ZBTB17, ZNF43, JRKL, ERF, ZNF473, ZNF660, ZNF844, ZNF347, KLF6, ZNF428, KLF12, DBP, ERG

Column: 13293_2024_622_MOESM6_ESM.xlsx-Putamen-TF
Genes (43): ATOH8, MECOM, ELF1, KLF11, ZNF347, ZNF653, SMAD5, SNAPC5, BCL6B, KLF7, KLF6, ZNF652, BCL11A, ZFX, KLF16, GATA2, L3MBTL3, ZFY, ZNF160, TBX3, ZNF844, PLSCR1, MYBL1, EPAS1, ZBTB1, ETS2, ZNF385B, ERG, FLI1, STAT3, KLF12, THYN1, ARID2, ZBTB34, SOX18, FOXF1, BATF3, NFYA, LEF1, SNAPC2, THAP4, ZBED1, FOXC1

Column: 13293_2024_622_MOESM6_ESM.xlsx-Spinal_cord-TF
Genes (5): ZNF506, ZFY, ZFX, ZBED1, HOXB5

Column: 13293_2024_622_MOESM6_ESM.xlsx-Substantia_nigra-TF
Genes (5): LMX1B, ZBED1, ZFY, EN1, ZFX

Column: 13293_2024_622_MOESM6_ESM.xlsx-omnibus-TF
Genes (60): ZNF680, ZNF266, TBX3, ZFY, PIN1, KLF6, DBP, ZFX, ZNF506, HOMEZ, CEBPG, ZNF652, ERG, CDC5L, ZNF347, SCRT1, SMAD5, IRF7, ZBTB6, SP110, HIF3A, JRKL, ZNF584, ZBTB1, ZEB1, ZNF470, ELF1, PLSCR1, KLF11, ZBTB16, ZNF414, ATOH8, L3MBTL3, ZNF844, GATA2, ZBTB34, BCL6B, HMBOX1, ZNF766, ZNF468, ZNF12, ZHX1, ZFP1, ZNF260, ZBED1, KLF10, ZNF518B, YBX3, ATMIN, TP53, ZBTB10, MECOM, GPBP1L1, STAT3, ZBTB38, MYBL1, ZNF449, ZNF160, KLF15, ZNF660
